Paper: PMC4459818
Gene lists read by software from the paper's tables and supplementary files (Rummagene). Names were converted to human gene symbols, whatever the organism studied; row order is not kept.

Column: emmm0007-0788-sd2.xls-Table_S1-Table_S1_Correlation_of_AR_and_UPR_gene_expression_in_the_TCGA_prostate_cancer_cohort
Genes (39): ATF6, DNAJC4, UGGT1, DERL2, EDEM3, CCT7, SREBF2, SELENOS, BAX, CEBPB, MAPK8, DNAJB2, ATF4, EIF2AK3, ERN1, UBE2J2, DNAJC10, MBTPS2, FBXO6, RNF5, SIL1, DDIT3, ERO1A, USP14, NUCB1, RPN1, EDEM1, CANX, HSPA2, HTRA2, DNAJC3, PFDN2, PRKCSH, PFDN5, UBXN4, PPIA, UFD1, UGGT2, HSPA4

Column: emmm0007-0788-sd2.xls-Table_S2-Table_S2_P_values_of_Figure_1_Differential_expression_of_UPR_genes_in_AR_high_AR_medium_and_AR_low_samples_from_TCGA_provisional_prostate_cancer_cohort
Genes (88): TOR1A, PDIA3, PDIA5, XBP1, CANX, UBE2J2, SCAP, EDEM1, SEC62, EDEM2, DNAJC10, SIL1, DNAJB2, RNF139, HSPA5, DNAJC4, ERN1, UBE2G2, CREB3L3, CALR, HERPUD1, MANF, RPN1, EDEM3, MAPK9, EIF2A, OS9, PFDN2, HSPA1L, DERL2, SELENOS, HTRA4, NPLOC4, MBTPS2, NUCB1, INSIG2, GANC, UFD1, ERO1A, SEL1L, PPIA, SYVN1, HSPH1, SERP1, MBTPS1, DDIT3, PFDN5, DNAJB9, PRKCSH, MAPK8, ATF4, CCT4, HSPA4, HTRA2, UGGT2, TCP1, ATXN3, NDRG1, AR, HSPA2, UGGT1, SEC63, PPP1R15A, ERO1B, AMFR, RNF5, GANAB, CCT7, SREBF2, CEBPB, BAX, ERN2, HSPA1B, UBXN4, VCP, ATF6B, ATF6, ERP44, FBXO6, HYOU1, DERL1, SGK1, SREBF1, USP14, DNAJC3, EIF2AK3, MAPK10, FKBP5

Column: emmm0007-0788-sd2.xls-Table_S3-Table_S3_Correlation_of_AR_and_UPR_gene_expression_in_the_MSKCC_prostate_cancer_cohort
Genes (55): ATF4, CALR, RPN1, UBXN4, ERP44, USP14, SELENOS, CANX, OS9, GANAB, ERN2, CCT4, EIF2A, TOR1A, RNF5, MBTPS2, MANF, DDIT3, PDIA5, RNF139, NUCB1, HSPA4, EDEM3, UFD1, PPIA, DNAJC3, MBTPS1, VCP, FBXO6, MAPK9, TCP1, PDIA3, NDRG1, DERL1, CREB3L3, ERN1, MAPK10, EDEM1, UGGT1, DERL2, SERP1, UGGT2, EIF2AK3, ATXN3, PRKCSH, NPLOC4, HSPA5, ATF6, HERPUD1, DNAJC10, HTRA4, SREBF2, SEC63, HYOU1, CCT7
